Paper: PMC5137190
Source: Rummagene, which extracts columns of genes from supplementary tables. Genes are given as human symbols even where the study used another organism, and not in the table's order.

Column: v1.xml-Table_2-Gene
Genes (34): AGER, CDHR3, CDK2, CLEC16A, DENND1B, DEXI, EMSY, GAB1, GATA3, GSDMB, HLA-DPA1, HLA-DQB1, IKZF4, IL13, IL18R1, IL2RB, IL33, IL33R, IL6R, LRRC32, NOTCH4, ORMDL3, PBX2, PDE4D, PYHIN1, RAD50, RORA, SMAD3, TNIP1, TSBP1, TSLP, USP38, WDR36, ZBTB10

Column: v1.xml-Table_3-Gene
Genes (7): DENND1B, GAB1, IKZF4, IL18R1, ORMDL3, RORA, USP38

Column: v1.xml-Table_4-Gene
Genes (8): AGER, DEXI, GSDMB, IL13, IL18R1, IL6R, SMAD3, USP38
